Gene lists read by software from the paper's tables and supplementary files (Rummagene). Names were converted to human gene symbols, whatever the organism studied; row order is not kept.

Genes (104): A1CF, ACADL, ACBD6, ACY1, ADGRF5, ALDOC, ALPI, ANTXR2, ARL11, ASB9, ASF1A, ATP1B2, BOLA1, CCDC50, CCL19, CCL7, CDH1, CHRDL2, CHST11, CINP, CLEC11A, CLEC12A, CLSTN3, CNP, CRHBP, CRYZ, CXCL10, CXCL11, DMKN, DNER, DOT1L, DPEP1, EBI3, ECM1, EMILIN3, ENPP7, EPB41, EPB41L1, EPHA1, F9, FLII, FOLR2, FUT3, FUT5, FUT8, GDF5, GHRL, GNRH2, GPC6, GUK1, HERC5, HHIP, HNRNPM, HP, HPGD, IDS, IL2, IL31, IL6R, KIR2DS4, LCAT, LCT, LILRB4, LYZ, MIOX, MPO, NAP1L2, NAT1, NCAM2, NCR1, NPTX1, NPW, NTN4, PDE4A, PDE5A, PGM2, PLAT, PLAU, PNKP, PNPO, PPP1R14A, PRKG1, PRRG4, PTPRJ, PZP, RAB14, RASA1, REXO2, SCUBE1, SCUBE3, SERPINA7, SERPINB4, SNRPF, SPINT1, STOML2, TGFB3, THOC1, TIMP1, TMEM52B, TMEM87B, TNFRSF11B, UGT1A1, UXS1, VWC2
Column: 41598_2025_10318_MOESM2_ESM.xlsx-Supplementary_Table_S3-Unnamed_1; 41598_2025_10318_MOESM2_ESM.xlsx-Supplementary_Table_S7-Unnamed_1; 41598_2025_10318_MOESM2_ESM.xlsx-Supplementary_Table_S11-Unnamed_1

Genes (55): ADGRF5, ALDOC, ALPI, ANTXR2, ARL11, ASB9, BOLA1, CCL19, CCL7, CCL8, CDH1, CHRDL2, CLEC12A, CRHBP, CXCL10, CXCL11, DNER, DOT1L, DPEP1, EBI3, ECM1, EIF4EBP1, EPB41, FOLR2, GHRL, HERC5, HP, IL2, IL31, IL6R, KIR2DS4, LILRB4, LYZ, MPO, NCR1, PDE4A, PDE5A, PGM2, PLAT, PLAU, PPP1R14A, PRKG1, PTPRJ, RAB14, RASA1, SCUBE1, SERPINB4, SPINT1, STOML2, TGFB3, THOC1, TIMP1, TNFRSF11B, UGT1A1, UXS1
Column: 41598_2025_10318_MOESM2_ESM.xlsx-Supplementary_Table_S15-Supplementary_Table_S15_List_of_selected_immune_and_inflammation-related_proteins

Paper: PMC12238267
